Paper: PMC11662780
Source: Rummagene, which extracts columns of genes from supplementary tables. Genes are given as human symbols even where the study used another organism, and not in the table's order.

Column: 12967_2024_5934_MOESM1_ESM.xlsx-Table_S2-Table_S2_Details_of_gene_sources
Genes (48): ALDH2 TDO2 ALDH7A1 DLD GOT2 KYAT1 MAOB WARS2 ALDH3A2 AOC1 KYAT3 HAAO INMT OGDHL HADH ALDH9A1 ATP7A CAT CYP1B1 ASMT IL4I1 IDO1 AHR ECHS1 DDC OGDH TPH2 TPH1 AADAT ACAT2 WARS1 GCDH AOX1 ACMSD KYNU CYP1A2 ALDH8A1 ALDH1B1 IDO2 EHHADH KMO STAT1 AFMID CYP1A1 MAOA HADHA AANAT ACAT1

Column: 12967_2024_5934_MOESM1_ESM.xlsx-Table_S2-Unnamed_1
Genes (40): ALDH3A2 GCDH KMO ALDH9A1 OGDHL ACMSD ECHS1 AANAT TDO2 IDO1 HADHA IDO2 AOX1 HAAO HADH WARS1 TPH2 AFMID CYP1A2 ACAT2 DDC IL4I1 ACAT1 AADAT AOC1 OGDH ASMT WARS2 TPH1 CYP1B1 CYP1A1 ALDH2 ALDH1B1 EHHADH KYNU ALDH7A1 INMT MAOA CAT MAOB

Column: 12967_2024_5934_MOESM1_ESM.xlsx-Table_S2-Unnamed_2
Genes (11): GCDH IDO1 TDO2 AFMID ACMSD HAAO KMO ATP7A IDO2 IL4I1 KYNU

Column: 12967_2024_5934_MOESM1_ESM.xlsx-Table_S2-Unnamed_3
Genes (33): IL4I1 DLD AADAT AFMID HADH DDC KYAT3 AOX1 ASMT IDO1 AHR MAOA STAT1 TDO2 KYAT1 IDO2 TPH1 AOC1 AANAT GOT2 ALDH2 HAAO ALDH8A1 TPH2 GCDH ACMSD ACAT1 CYP1A1 INMT CAT KMO KYNU ECHS1

Column: 12967_2024_5934_MOESM1_ESM.xlsx-Table_S2-Unnamed_4
Genes (8): RGS2 ADH4 SGCE CST2 GPC3 EFNA3 GPX3 CXCR4
